Paper: PMC10275705
Gene lists read by software from the paper's tables and supplementary files (Rummagene). Names were converted to human gene symbols, whatever the organism studied; row order is not kept.

Column: main.pdf-12-Unnamed_2
Genes (5): C4A, C3, C6, C5, C7
